Paper: PMC11387803
Source: Rummagene, which extracts columns of genes from supplementary tables. Genes are given as human symbols even where the study used another organism, and not in the table's order.

Column: mmc8.xlsx-Sheet1-Unnamed_3
Genes (138): LSM2, MICB, HSPA1B, ZBTB22, RPP21, DCLRE1B, TDRD10, BAG6, TSBP1, CSNK2B, LST1, MPIG6B, C6orf47, APOM, DHX16, TUBB, EGFL8, LY6G5B, HLA-E, TCF19, FKBPL, PSMB9, EHMT2, LTA, SYNGAP1, BTNL2, HLA-DPB1, PPP1R10, IKZF4, VARS2, CFDP1, HSPA1L, HLA-DRB5, ZBTB9, PSORS1C1, ABCF1, MUC22, BRD2, MUCL3, CTSH, PRRT1, TMEM170A, LTB, SAPCD1, SKIC2, HLA-DOB, LY6G6F, HLA-C, HLA-DQA1, C6orf15, IL6R, RSBN1, NFKBIL1, PBX2, ABHD16A, BRAP, LY6G6C, TNF, HLA-B, SHE, C4A, AGER, PSMB8, RAB5B, KIFC1, NELFE, RPS18, PFDN6, PSORS1C2, HLA-DOA, RASGRP1, CYP21A2, CFB, EEF1A1, POLR1H, HLA-DRB1, ATF6B, IER3, DXO, NCR3, C6orf136, HLA-DQB2, C4B, WHR1, SLC39A7, MSH5, ATP6V1G2, HLA-DQA2, SFTA2, AGPAT1, HLA-DPA1, MDC1, HLA-DRA, HLA-DMA, SUOX, GPSM3, IFIH1, OLFML3, GPANK1, HLA-DQB1, RNF5, AIF1, CDSN, PRRC2A, NRM, PPT2, VARS1, ZBTB12, C2, LY6G6D, DDAH2, MAGI3, VWA7, PTPN22, POU5F1, DDR1, STRN4, AP4B1, CCHCR1, RPS26, TAP2, PHTF1, BCL2L15, PRKD2, TAPBP, FKRP, TAP1, HLA-DMB, NOTCH4, DDX39B, GTF2H4, MCCD1, TNXB, MICA, PHF1, LY6G5C, HSPA1A, NTN5

Column: mmc8.xlsx-Sheet1-Unnamed_6
Genes (200): HLA-DQB2, CASTOR1, ANAPC7, TRIM10, NSF, HLA-DQA1, SLC39A7, FKBPL, ATXN2, GNL1, DHX16, HLA-DQB1, PBX2, HLA-DRB5, HSPA1A, NCR3, EEF1A1, TUBB, HLA-DRA, ORMDL3, PSORS1C2, LTA, SFTA2, TSBP1, PPT2, STARD3, ARL17A, ACAD10, TRIM26, HLA-C, CFB, NAA25, NEUROD2, TNXB, FLOT1, LTB, C6orf47, PPP1R11, MUC21, DXO, TRIM31, DCAKD, ATF6B, SAPCD1, LY6G6C, GRB7, NFKBIL1, ATP6V1G2, MSH5, ZBTB12, STH, SMARCA4, RXRB, MAPKAPK5, RPL6, FBXL20, LY6G6F, MED24, PHETA1, MAPT, PSORS1C1, GPSM3, HECTD4, ERBB2, RNF39, DNM2, AIF1, TMED1, GSDMA, KANSL1, ACBD4, BRAP, HLA-E, OASL, SYNGAP1, PTPN11, SOCS1, ARL17B, PLEKHM1, VARS2, DAXX, STAC2, APOM, ABHD16A, TRAFD1, RNF5, MUC22, MCCD1, AGER, CDK12, HLA-DOA, MPIG6B, SF3A1, CCDC157, SKIC2, WHR1, RPP21, TRIM39, RAD51B, GOSR2, NRM, HIRA, BRD2, ACADS, GTF2H4, IER3, MED1, MUCL3, PPP1R1B, TAP1, GSDMB, DDAH2, SPPL2C, CDSN, TMEM116, SH2B3, CCHCR1, PNMT, NELFE, PGAP3, ALDH2, C4B, LRRC37A2, BTNL2, TAP2, NOTCH4, HLA-A, BAG6, MDC1, C6orf136, THOC5, VWA7, LSM2, HSPA1L, IL12RB1, HFE, MAP3K14, HLA-DMA, C2, WNT3, HLA-DOB, PSMD3, LSM10, CYP21A2, RNF215, MICB, CDC6, VARS1, LY6G5B, CUX2, LY6G6D, PSMB3, POU5F1, PPP1R10, RMI2, PSMB9, NMT1, CRHR1, HLA-DRB1, EHMT2, CSF3, CARM1, MIEN1, GPANK1, LST1, AGPAT1, HLA-DQA2, CLIC1, HSPA1B, MICA, PRRC2A, ABCF1, ARHGAP27, DDX39B, DDR1, DNMT3A, LY6G5C, PSMB8, CSNK2B, TRIM15, TCF19, LRRC37A, HLA-DPA1, POLR1H, EIF2AK1, ZBTB22, TNF, IKZF3, EGFL8, ZPBP2, HLA-DMB, HLA-B, YIPF2, TCAP, C6orf15, HLA-DPB1, ERP29, VPS52, C4A, PRRT1

Column: mmc8.xlsx-Sheet1-Unnamed_9
Genes (132): ATXN2, CYP21A2, PSORS1C2, ATF6B, CUX2, TNXB, VWA7, PRRT1, LTA, ZNF76, PHTF1, C2, DDAH2, LY6G5B, TAP2, BLTP3A, CDSN, C6orf15, IER3, APOM, NCR3, PPP1R18, EGFL8, HLA-DQA1, SNRPC, BRD2, MUCL3, GPN3, MICA, PHETA1, TRIM26, ABHD16A, TMEM116, EHMT2, PSMB8, VARS1, LST1, ANKS1A, BTNL2, SLC39A7, ILRUN, HLA-DMB, MYL2, ATP6V1G2, CETP, MUC22, NELFE, TCP11, FLOT1, IRF5, HLA-DOB, MSH5, NFKBIL1, AGPAT1, ZBTB22, TCF19, DXO, DDR1, RSBN1, HSPA1L, VARS2, WHR1, PRRC2A, DDX39B, SPDEF, PSORS1C1, SH2B3, HECTD4, HLA-DQA2, HLA-DQB1, TAP1, IKZF3, MAPKAPK5, ARID5B, NOTCH4, TRAFD1, LY6G5C, HLA-DRA, CCHCR1, MICB, TSBP1, HSPA1A, GPANK1, SFTA2, PTPN11, HLA-DMA, NCF2, RPS10-NUDT3, RNF5, PSMB9, AGER, PBX2, TAF11, SCUBE3, FES, LY6G6C, HERPUD1, HLA-DRB5, HLA-C, DGKQ, SKIC2, ZBTB12, CFB, ALDH2, HLA-B, C4B, HLA-DQB2, PACSIN1, FKBPL, PPARD, NEU1, FANCE, HLA-DRB1, POU5F1, C4A, BRAP, NAA25, PTPN22, NUDT3, SPRED2, RPS10, MUC21, ACAD10, SLC44A4, HSPA1B, MPIG6B, BAG6, FURIN, CSNK2B, SAPCD1, TRIM31, NLRC5

Column: mmc8.xlsx-Sheet1-Unnamed_12
Genes (182): HLA-E, PHTF1, C2, NOTCH4, C6orf136, HNF1A, MOG, NFKBIL1, PTPN22, GRHL2, TRIM10, DDAH2, VARS1, MPIG6B, CENPW, MUC22, RXRB, NRM, AGAP2, CFDP1, TRIM15, DCLRE1B, GABBR1, HLA-DOB, ERP29, MDC1, BAG6, CSNK2B, KCNH7, FAM167A, HLA-DRB1, MICB, CCRL2, HIPK1, HEY2, PA2G4, HLA-C, MCCD1, OLFML3, PPT2, HLA-DMB, PSORS1C2, HLA-F, PPP1R10, RPL6, EGFL8, TSBP1, ATP23, HLA-DMA, ZBTB22, PBX2, HLA-DRA, MAGI3, PIP4K2C, TRIM31, PSORS1C1, CYP27B1, BTNL2, CASP14, SKIC2, ACAD10, BCAR1, EIF2AK1, C6orf15, NELFE, PRRT1, PHETA1, ZFP57, TMEM170A, AGER, TRAFD1, HLA-DPB1, POLR1H, TAP1, LY6G6F, POU5F1, ATF6B, APOM, TAPBP, XKR6, HLA-G, ABHD16A, PRRC2A, BLK, RPP21, LTA, ALDH2, SNX31, CCHCR1, VARS2, SAPCD1, IFIH1, SH2B3, TMEM116, LSM2, MYL2, PTPN11, LY6G6C, ATXN2, GTF2H4, HFE, HLA-DQB1, FKBPL, ZBTB12, MLEC, DHX16, NCR3, HSPA1A, VWA7, C4A, TERF2IP, HLA-DQA2, DAXX, EHMT2, LY6G5B, LSM10, PSMB9, AIF1, RNF39, CUX2, AGPAT1, DDX39B, TUBB, MUC21, HLA-A, ABCF1, RNF5, LTB, OS9, EEF1A1, DXO, DDR1, VPS52, CDSN, BCL2L15, PCSK9, MAPKAPK5, HSPA1B, MICA, HLA-DRB5, TPD52, TRIM26, HLA-DQB2, TCF19, GPSM3, NAA25, MSH5, CFB, CTRB1, CYP21A2, CTRB2, C4B, GPANK1, GCA, IL2RA, LST1, HLA-B, RSBN1, LY6G5C, HSPA1L, EEF1AKMT3, HLA-DPA1, TSFM, TRMT11, ACADS, WHR1, ATP6V1G2, AP4B1, ERBB3, C12orf43, MUCL3, SFTA2, HLA-DOA, HLA-DQA1, PPP1R11, BRD2, RASGRP1, PSMB8, TNXB, HECTD4, BRAP, TAP2

Column: mmc8.xlsx-Sheet1-Unnamed_15; mmc9.xlsx-Sheet1-Unnamed_19
Genes (60): STAT4, KCNH7, SUOX, LSM10, RSBN1, RASGRP1, OLFML3, MAGI3, MAPKAPK5, AP4B1, PTPN11, CCRL2, TRMT11, HEY2, CRIPTO, ALDH2, GPN3, TERF2IP, TRAFD1, MYL2, NAA25, CCR1, PA2G4, PTPN22, ANAPC7, CUX2, ACAD10, FYCO1, PCSK9, IFIH1, RAB5B, LRRC2, CENPW, RTP3, PHTF1, PHETA1, DCLRE1B, RPL6, CTRB1, LIMD1, CTRB2, TMEM170A, IKZF4, CXCR6, SH2B3, ERBB3, CFDP1, BCAS2, BCL2L15, BCAR1, RPS26, RPH3A, HECTD4, GCA, TMEM116, CCR3, ALS2CL, ERP29, ATXN2, BRAP

Column: mmc8.xlsx-Sheet1-Unnamed_18; mmc9.xlsx-Sheet1-Unnamed_23
Genes (188): SMAD3, PDS5B, GUCY1B1, ALDH2, APEH, RHOA, MRM2, ATXN2, CCDC181, MRPL46, DHX58, TCF7L1, C2orf68, CH25H, B9D2, MORF4L1, HAPLN3, SPOP, ELMOD3, ARL3, FURIN, TEX2, NAA25, UBE2Z, KEAP1, PRC1, MAT2A, BLM, ATP6V0A1, USP39, MRPL9, HDDC3, GNGT2, SLC5A3, VAMP8, CHRNA5, GGCX, TSR1, CHST6, KCNE1, GUCY1A1, ANKRD22, TGOLN2, IFNE, CCDC71, PTPN11, MYL2, GSTM2, MST1, EXOSC5, ERP29, MFGE8, SH2B3, NME7, SFXN2, IFIT5, TDRD10, BRAP, LIN28B, CETP, SMARCA4, KALRN, VAMP5, ZC3HC1, CENPW, BCAR1, ATXN7L2, MAD1L1, DPH1, FAS, KCNH4, CHRNB2, SMG6, RSPO3, ARIH2, CNNM2, SLK, KCNE2, ATP5MC1, CELSR2, TUBG2, MUC13, ACAD10, OVCA2, RAB5C, POLG, B3GNT8, SARS1, OAZ3, GSTM4, ZEB2, COL4A1, MAPKAPK5, TMEM170A, TMEM150A, ISG20, IFIT3, PARP12, RCAN1, CARM1, HOXB2, PDGFD, PSRC1, SHE, KAT2A, PHETA1, CALHM2, WBP1L, BCKDHA, TCF21, AS3MT, DNM2, MRPS6, GATC, IQGAP1, CDC73, TDRKH, QRICH1, HSPB9, FANCI, DHX36, CHRNA3, CTSH, AMT, RETSAT, CALCOCO2, ETS1, HECTD4, NICN1, REST, PECAM1, NLRC5, KLHDC10, IFNA13, CUX2, WDR81, ARHGEF26, IL6R, GIP, IFI35, RNF123, SORT1, CDKN2B, SGSM2, NT5C2, SYPL2, HOXB3, LPA, UNC119B, TGFB1, STAMBPL1, KLF4, UMPS, MAN2A2, OASL, SH2D6, IFIT1B, RGS1, CTRB2, RPL6, LIPA, PHACTR1, IFNA8, IP6K2, SNF8, ATP1B1, DHX30, SNX27, BMPR1B, ACTA2, CFDP1, IFIT1, ZNF652, SFTPB, IFIT2, ACADS, ADAMTS7, TMEM91, TMEM116, RNF181, SLC68A1, SCARB1, WDR6, BORCS7, MTAP, CHRNB4, TRAFD1, ACAN

Column: mmc9.xlsx-Sheet1-Unnamed_3
Genes (134): PFDN6, ATP6V1G2, DCLRE1B, CSNK2B, PTPN22, SUOX, DDAH2, RAB5B, NELFE, VWA7, ZBTB9, PPT2, HLA-DOA, RPS26, LY6G5B, LY6G5C, PSORS1C1, NFKBIL1, EHMT2, MDC1, DXO, KIFC1, TCF19, HLA-DMB, ATF6B, C6orf15, LY6G6D, IER3, LST1, DDX39B, C4B, TUBB, ABHD16A, BRD2, MCCD1, AIF1, TSBP1, AP4B1, PHTF1, MAGI3, IL6R, TNF, HLA-DPA1, PPP1R10, ZBTB12, PSORS1C2, SAPCD1, HLA-DMA, C4A, C6orf136, CTSH, LY6G6F, AGPAT1, PBX2, GTF2H4, BAG6, CYP21A2, PRRC2A, TDRD10, PSMB9, HLA-DRB5, BTNL2, WHR1, IFIH1, CFDP1, PHF1, RPS18, HLA-DQA1, TMEM170A, C2, POU5F1, HLA-B, HLA-C, LTB, CFB, HSPA1A, SYNGAP1, ZBTB22, SHE, TAPBP, OLFML3, HLA-DQB2, GPANK1, MUCL3, HSPA1B, CDSN, HLA-DQB1, VARS1, AGER, EEF1A1, PRKD2, MICB, NCR3, FKBPL, CCHCR1, NRM, HLA-DRA, BCL2L15, GPSM3, RSBN1, IKZF4, LSM2, C6orf47, HLA-DRB1, POLR1H, HSPA1L, MSH5, HLA-DQA2, SKIC2, TNXB, LTA, DDR1, PRRT1, VARS2, TAP1, RPP21, MICA, EGFL8, MUC22, MPIG6B, DHX16, BRAP, TAP2, HLA-DOB, NOTCH4, HLA-DPB1, HLA-E, PSMB8, LY6G6C, APOM, ABCF1, SLC39A7, SFTA2, RNF5

Column: mmc9.xlsx-Sheet1-Unnamed_7
Genes (199): ARHGAP27, TCF19, HECTD4, TRIM31, TMED1, WHR1, PPP1R10, MAP3K14, BAG6, HLA-DRB1, LTA, HLA-DMB, BRD2, ORMDL3, MDC1, LY6G5B, IER3, HLA-DQA2, TNF, DCAKD, HLA-DQB2, CSF3, BRAP, GPANK1, ZPBP2, SF3A1, HLA-DRA, LY6G6F, NSF, LSM2, HIRA, NRM, C4A, CUX2, PSMB9, LSM10, PSORS1C2, SMARCA4, RNF5, TNXB, VARS1, NFKBIL1, MUC21, SKIC2, NCR3, DNM2, ACADS, CDSN, SYNGAP1, AIF1, ZBTB22, ARL17A, HLA-E, IL12RB1, BTNL2, PSMB3, STH, HLA-DPA1, OASL, PRRC2A, LRRC37A2, GTF2H4, GSDMA, MAPT, C4B, ATF6B, ACBD4, ARL17B, LY6G6D, TRAFD1, TRIM15, C6orf47, HLA-DMA, HLA-DQB1, YIPF2, TUBB, C6orf15, RPL6, CRHR1, CCDC157, LRRC37A, NEUROD2, HSPA1A, PSMB8, DDAH2, CDC6, GRB7, DDR1, AGER, LY6G6C, DNMT3A, SAPCD1, MSH5, RMI2, MICB, C2, ATP6V1G2, MCCD1, ERBB2, SOCS1, SH2B3, HLA-DOA, VARS2, VWA7, STAC2, IKZF3, CFB, NMT1, CARM1, DAXX, LST1, AGPAT1, ABHD16A, ALDH2, PPT2, PBX2, RAD51B, FKBPL, MED24, HSPA1L, ANAPC7, LY6G5C, PSMD3, GNL1, TCAP, HLA-C, EEF1A1, TRIM26, CCHCR1, NELFE, ABCF1, THOC5, MAPKAPK5, ZBTB12, HLA-DQA1, GSDMB, PTPN11, SFTA2, C6orf136, HLA-DPB1, HLA-DRB5, NOTCH4, MUC22, MICA, GPSM3, PLEKHM1, HLA-A, KANSL1, GOSR2, RNF39, PGAP3, RPP21, CLIC1, ATXN2, RNF215, TMEM116, EHMT2, PNMT, TAP2, MED1, PSORS1C1, SPPL2C, PPP1R11, MPIG6B, TAP1, TRIM39, CDK12, HSPA1B, POU5F1, LTB, WNT3, HLA-DOB, RXRB, CYP21A2, VPS52, ERP29, MUCL3, PPP1R1B, SLC39A7, APOM, PRRT1, EGFL8, POLR1H, TRIM10, FLOT1, ACAD10, FBXL20, MIEN1, DDX39B, PHETA1, DHX16, HLA-B, EIF2AK1, NAA25, TSBP1, DXO, HFE, CSNK2B, STARD3

Column: mmc9.xlsx-Sheet1-Unnamed_11
Genes (118): CSNK2B, ZBTB12, SPDEF, PSORS1C1, HLA-DQB2, FANCE, CUX2, SAPCD1, NFKBIL1, NLRC5, LY6G6C, RSBN1, SPRED2, TCP11, LST1, TAP1, RPS10-NUDT3, CETP, RNF5, DDR1, HLA-DQB1, NOTCH4, ABHD16A, GPANK1, LY6G5C, DDX39B, HLA-DQA1, ATXN2, SNRPC, BRD2, BRAP, AGER, TAP2, NELFE, FURIN, CDSN, RPS10, IER3, MICB, APOM, TRIM26, TRAFD1, SKIC2, HECTD4, PSORS1C2, AGPAT1, SH2B3, DGKQ, HLA-DQA2, NUDT3, SCUBE3, IRF5, FES, TNXB, TMEM116, MUC22, PACSIN1, HSPA1B, C6orf15, VARS2, HLA-DRA, LTA, BTNL2, EGFL8, HSPA1L, VWA7, TRIM31, CYP21A2, DXO, NAA25, PBX2, NCR3, PRRT1, C4A, PTPN22, ZNF76, CFB, MUC21, DDAH2, ATP6V1G2, ATF6B, PPARD, ARID5B, BAG6, ACAD10, PRRC2A, POU5F1, HLA-DRB1, EHMT2, BLTP3A, SFTA2, HLA-B, MYL2, MSH5, IKZF3, PSMB9, MICA, PSMB8, HLA-DOB, C4B, HLA-DMB, CCHCR1, LY6G5B, ANKS1A, PHTF1, HLA-C, HLA-DMA, MPIG6B, MAPKAPK5, ALDH2, C2, HLA-DRB5, FKBPL, HSPA1A, TCF19, PTPN11, WHR1, TAF11

Column: mmc9.xlsx-Sheet1-Unnamed_15
Genes (167): TCF19, TRIM31, NCR3, TUBB, HSPA1A, C6orf15, CFB, CCHCR1, RNF5, GCA, BCAR1, PSMB9, MICA, AP4B1, HLA-C, VPS52, DDX39B, LTA, PHTF1, POLR1H, MLEC, PPP1R10, HLA-DRB5, TSBP1, LY6G5C, HECTD4, NRM, MUC22, C4A, VWA7, HLA-DRB1, MYL2, PTPN11, HLA-DOA, HLA-G, HIPK1, PA2G4, RPL6, RPP21, RNF39, C4B, CTRB1, PSORS1C1, HSPA1B, VARS2, EEF1A1, TRIM15, HLA-E, HLA-F, PBX2, RSBN1, HLA-DQA2, NOTCH4, PRRC2A, PTPN22, TMEM116, HSPA1L, LSM10, GTF2H4, ABCF1, HLA-DRA, NELFE, APOM, PRRT1, ZBTB12, MDC1, TMEM170A, PCSK9, MOG, BTNL2, NFKBIL1, MUCL3, TRIM10, BRD2, POU5F1, HLA-DQB1, TAP2, DAXX, BAG6, CENPW, LTB, CDSN, HLA-DMA, MAGI3, HNF1A, SAPCD1, HFE, MSH5, CCRL2, RASGRP1, ACADS, TERF2IP, GPANK1, ALDH2, EGFL8, CTRB2, AGER, KCNH7, TRIM26, LY6G6F, CSNK2B, DDR1, CYP21A2, ATF6B, AIF1, DHX16, SFTA2, AGPAT1, DXO, ACAD10, EHMT2, OLFML3, MPIG6B, C2, PPP1R11, BCL2L15, RXRB, SH2B3, WHR1, C6orf136, MICB, TAP1, HEY2, ZFP57, ERBB3, PHETA1, PPT2, TNXB, ABHD16A, CASP14, HLA-DPB1, MCCD1, ATXN2, TRMT11, GPSM3, MAPKAPK5, LY6G6C, MUC21, TAPBP, GABBR1, SKIC2, NAA25, ZBTB22, TRAFD1, ERP29, VARS1, PSORS1C2, HLA-DQB2, HLA-DPA1, DCLRE1B, HLA-B, HLA-DQA1, LSM2, EIF2AK1, LST1, CUX2, BRAP, IFIH1, LY6G5B, HLA-A, PSMB8, DDAH2, CFDP1, FKBPL, ATP6V1G2, HLA-DMB, HLA-DOB

Column: mmc20.xlsx-Sheet1-Unnamed_3
Genes (49): PTPN22, HLA-DQB1, CTSH, NRM, HLA-DRB5, HLA-C, HSPA1A, OLFML3, HLA-DRA, HLA-DRB1, HLA-B, PSMB9, DDAH2, HLA-DMA, KIFC1, AIF1, SLC39A7, CFB, EEF1A1, TUBB, RPS18, TAPBP, TCF19, NCR3, HLA-DPB1, MDC1, IER3, NOTCH4, HLA-DQA2, PSMB8, HLA-E, HLA-DMB, LTB, BRD2, PRKD2, RPS26, GPSM3, C2, SHE, PPP1R10, TNXB, ABCF1, PHTF1, HLA-DQA1, EGFL8, MAGI3, TNF, LST1, HLA-DPA1

Column: mmc20.xlsx-Sheet1-Unnamed_10
Genes (56): RAD51B, SH2B3, CFB, HLA-B, HLA-DPB1, HLA-DQB1, ALDH2, HLA-DQA2, LTB, DDAH2, MDC1, ERBB2, MAP3K14, IER3, RPL6, NCR3, HLA-DQA1, TNXB, HLA-A, EGFL8, HECTD4, HLA-DMA, CLIC1, IKZF3, SLC39A7, PSMB8, MIEN1, HLA-DMB, TCF19, HLA-DRB1, TUBB, ABCF1, GPSM3, HLA-DRB5, NRM, HLA-C, FLOT1, HLA-E, OASL, KANSL1, EEF1A1, HSPA1A, CDC6, C2, THOC5, LST1, HLA-DRA, PSMB9, BRD2, NOTCH4, AIF1, PSMB3, PPP1R10, TNF, DCAKD, HLA-DPA1

Column: mmc20.xlsx-Sheet1-Unnamed_17
Genes (36): HLA-DQA1, NCR3, LST1, IER3, PPARD, SH2B3, CFB, IKZF3, HLA-DMB, ALDH2, ARID5B, HSPA1A, HLA-DRB1, RPS10, PTPN22, BRD2, SPRED2, NOTCH4, TNXB, HLA-C, PHTF1, DDAH2, HLA-DMA, PSMB8, NLRC5, TCF19, HLA-DRB5, HECTD4, HLA-DQB1, C2, HLA-DRA, EGFL8, HLA-B, ANKS1A, PSMB9, HLA-DQA2

Column: mmc20.xlsx-Sheet1-Unnamed_24
Genes (52): PTPN22, HLA-E, PSMB8, HLA-DRB5, BRD2, OLFML3, NRM, TNXB, C2, EGFL8, HECTD4, GCA, HLA-F, HLA-DQB1, HLA-DRA, CFB, HLA-DMA, CENPW, ERBB3, HLA-C, TUBB, TAPBP, LTB, PHTF1, ABCF1, HLA-DQA1, GPSM3, PPP1R10, DDAH2, HSPA1A, HLA-DQA2, HLA-A, HLA-DMB, AIF1, LST1, RPL6, MDC1, NCR3, EEF1A1, PSMB9, ALDH2, HEY2, TCF19, SH2B3, HLA-DPB1, RASGRP1, HLA-DRB1, HLA-DPA1, PA2G4, NOTCH4, HLA-B, MAGI3

Column: mmc20.xlsx-Sheet1-Unnamed_31
Genes (17): RPL6, PHTF1, PTPN22, PA2G4, GCA, RPS26, HECTD4, STAT4, CENPW, OLFML3, ALDH2, HEY2, CCR1, ERBB3, MAGI3, SH2B3, RASGRP1

Column: mmc20.xlsx-Sheet1-Unnamed_38
Genes (57): RNF181, ARHGEF26, ISG20, ATP6V0A1, SHE, MAT2A, PECAM1, NLRC5, SMAD3, VAMP8, RHOA, ALDH2, MORF4L1, QRICH1, PDS5B, RPL6, ATP5MC1, COL4A1, CCDC181, GUCY1A1, MFGE8, GUCY1B1, PRC1, CALHM2, IQGAP1, CNNM2, IFIT1, KLF4, FANCI, CENPW, ACTA2, SORT1, IFIT3, TCF21, HOXB2, HECTD4, PHACTR1, BMPR1B, SH2B3, HAPLN3, ANKRD22, IFIT2, RSPO3, OASL, BLM, ETS1, TGFB1, MRPS6, CTSH, PDGFD, KCNE1, RGS1, KALRN, ZEB2, VAMP5, RAB5C, LIPA
